Paper: PMC6471023
Source: Rummagene, which extracts columns of genes from supplementary tables. Genes are given as human symbols even where the study used another organism, and not in the table's order.

Column: genes-10-00241.nxml--Know_Genes
Caption: known genes in these regions (analyzed at the DAVID website: https://david.ncifcrf.gov/) is provided in **Table 2**  Runs of homozygosity islands shared by most individuals in Jinjiang horsesSPAG9NME1NME2MBTD1UTP18CA10
Genes (6): CA10, MBTD1, NME1, NME2, SPAG9, UTP18
